Gene lists read by software from the paper's tables and supplementary files (Rummagene). Names were converted to human gene symbols, whatever the organism studied; row order is not kept.

Genes (22): ABCA1, APEX1, ATM, ATR, BRCA1, BRCA2, ERCC2, GRP, HIF1A, HMOX1, IL12RB2, LIG4, MLH1, MSH3, NOS2, RAD51, RAD52, SOD2, TP53, XRCC1, XRCC2, XRCC3
Column: v1.xml-Table_2-Gene; v1.xml-Table_3-Gene

Genes (14): ABCA1, ATM, FSHR, IL12RB2, LIG4, MC1R, MSH2, MSH3, RAD51, SOD2, TGFB1, TP53, XRCC1, XRCC3
Column: v1.xml-Table_4-Gene

Paper: PMC3643296
